Gene lists read by software from the paper's tables and supplementary files (Rummagene). Names were converted to human gene symbols, whatever the organism studied; row order is not kept.

Genes (28): CUL4A, CFLAR, BTG2, CASP3, NOXO1, S100A11, PPARA, IFNG, PRKACA, NCF2, SIRPA, SOCS1, APP, SHC1, TERT, NFE2L2, BTG3, CYBA, FAS, LIN9, HSF1, NEU2, AIFM1, RAC2, RBM5, BACH2, CBX8, IGFBP7
Column: BMRI2016-1785201.nxml--Upstream_regulator
Caption: molecules of the upstream regulators in the regulatory network are described and listed in **Table 3**  Top upstream regulators and target molecules in the regulatory networkRBM5AIFM1DEFB103A/DEFB103BBTG2SHC1NFE2L2APPRelBHSF1SOCS1IgmIGFBP7NCF2mir-491SIRPATERTFASPPARAIFNGLIN9CASP3CUL4ABTG3NOXO1CBX8RAC2PRKACANEU2S100A11BACH2CYBACFLAR

Paper: PMC4958422
